Source: Rummagene, which extracts columns of genes from supplementary tables. Genes are given as human symbols even where the study used another organism, and not in the table's order.

Genes (16): BARD1, DUSP1, EED, EGLN3, F9, FBXO9, MTCH2, NDUFS8, ORC6, PDIA3, REG3A, SENP1, SLTM, TIMM44, USP14, YME1L1
Column: MCO2-7-e70607.nxml-TABLE_4-Target_gene_pathway

Paper: PMC12877325
